Gene lists read by software from the paper's tables and supplementary files (Rummagene). Names were converted to human gene symbols, whatever the organism studied; row order is not kept.

Genes (13): CCL2, CSF2, HGF, IFNG, IL10, IL17A, IL4, IL6, LIF, TGFA, TNF, TNFSF11, VEGFA
Column: Table_1.xls-S2-Table-S2_Prognostic_analysis_for_mutation_satatus_of_13_CIFs_in_48_cases_of_DLBCL
Caption: pathway enrichment analysis were performed. As shown in Figure 4B and Supplementary Tables 9, **10**  Functional annotation and KEGG pathway for differentially expressed genes between cluster B and cluster A patients  Click here for additional data file

Genes (25): CCL2, CD40LG, CSF1, CSF2, CSF3, CXCL12, CXCL8, FGF2, HGF, IFNG, IL10, IL15, IL17A, IL1B, IL4, IL6, LEP, LIF, MMP13, PDGFB, TGFA, TNF, TNFSF10, TNFSF11, VEGFA
Column: Table_1.xls-S3-Table-S3_Spearman_correlation_analysis_of_the_25_CIFs; Table_1.xls-S4-Table-S4_Prognostic_analysis_of_25_CIFs_in_884_cases_of_DLBCL_using_a_univariate_Cox_regression_model

Genes (15): CCL2, CD40LG, CXCL12, CXCL8, IFNG, IL10, IL15, IL1B, IL6, MMP13, TGFA, TNF, TNFSF10, TNFSF11, VEGFA
Column: Table_1.xls-S3-Unnamed_1

Paper: PMC8166255
